Gene lists read by software from the paper's tables and supplementary files (Rummagene). Names were converted to human gene symbols, whatever the organism studied; row order is not kept.

Genes (10): ANKRD9 CDK2 FBXO32 IGF2 IMPDH2 MSTN MYH4 PCNA PSMD11 UBE2D1
Column: mmc2.docx-0-Gene_Symbol

Genes (10): ACTB FBXO32 HSPD1 IMPDH2 PSMA1 PSMB3 PSMD4 TRIM63 UBB UBE2D1
Column: mmc2.docx-2-Protein

Paper: PMC13594852
